Paper: PMC7057515
Source: Rummagene, which extracts columns of genes from supplementary tables. Genes are given as human symbols even where the study used another organism, and not in the table's order.

Column: 12864_2020_6598_MOESM1_ESM.xlsx-Sheet1-Unnamed_1
Caption: yak might have undergone a major change. The genes that overlapped with these regions (**S1**)  Additional file 1. The genes that overlapped with regions under strong selective sweeps
Genes (529): ABCC12, ABCG1, ABI2, ACSM1, ACTRT2, ACVR2B, ADAM10, ADAM7, ADAMTS9, ADCY1, ADCY3, ADGRD1, ADGRF5, ADIPOR2, ADRA1A, ADSS2, AEBP1, AFF1, AGBL4, ALPK1, ALPK3, ANKFN1, ANKRD66, ANKS1B, AP1G2, APBB1, ARFIP2, ARHGEF16, ARHGEF37, ARID2, ASB16, ASCC3, ASIC5, ATG4A, ATG7, ATL3, ATP13A3, ATP2A3, ATP2C2, ATP6V0A4, ATP6V1C2, ATRN, BACE2, BARD1, BEST1, BICC1, BIRC6, BLOC1S4, BLVRA, BOLA3, BST1, BTBD17, BUB3, CADM1, CAVIN3, CBLN4, CCBE1, CCDC166, CCDC86, CCDC89, CCKBR, CD300A, CD300LB, CD5, CD6, CD74, CDH19, CDH2, CDKL1, CDKL5, CENPF, CENPO, CENPU, CEP170, CFAP58, CHMP4C, CHSY3, CINP, CLDN12, CLDN19, CLEC16A, CNTNAP5, COBLL1, COL12A1, COL2A1, COL4A6, COPS7A, CPSF7, CPT2, CRAMP1, CREBZF, CRIP1, CSGALNACT2, CSMD2, CSNK1A1, CUL2, DAGLA, DARS1, DCAF11, DCHS1, DCT, DDB1, DENND2A, DESI2, DGKB, DGKD, DGKG, DMAC2L, DMD, DNAI2, DNAJB5, DNAJC13, DNHD1, DOK5, DPP8, DRC11, DRC8, DRD2, DSE, DUSP6, DUSP7, DYSF, E2F6, EBF4, ECT2, EDN1, EEF1D, EFCAB6, EFCAB9, EI24, ELMO1, EMC9, EME2, EML1, EP300, ERBB4, ERC1, ERG, ERRFI1, EVA1B, EVC2, FADS1, FADS2, FADS3, FAM184A, FAM20B, FAM24A, FARSB, FBXL14, FBXW4, FEN1, FITM1, FITM2, FMO3, FN1, FREM2, FTH1, FXYD4, GABRR3, GAL3ST1, GARIN1A, GASK1A, GCK, GFRAL, GFUS, GGA3, GINS4, GLI4, GLRX5, GNPTAB, GP5, GPC6, GPIHBP1, GPR139, GPR142, GPR180, GPR85, GPRC5C, GRAMD2B, GRHL1, GRHL2, GRIA3, GRIA4, GRIK3, GRM1, GRM8, HACD3, HAGH, HAVCR2, HCN1, HCN4, HEATR1, HEPHL1, HGF, HHLA2, HMGCLL1, HNF4A, HNRNPU, HPCAL1, HPX, HRH1, HS3ST2, HS6ST1, HUNK, ICE2, IFT140, IFT80, IGFALS, IGFBP1, IGFBP3, IL12A, IL27RA, ILK, INPP4B, INTS14, IQCH, IQGAP2, IRF5, ITPRIPL2, IVNS1ABP, JAM2, JPH4, JPT1, KCNF1, KCNH7, KCNJ6, KCP, KHDRBS3, KIAA1671, KIF19, KLF11, KLF12, KLHL8, L2HGDH, LAG3, LAMP2, LHFPL6, LIPC, LONRF1, LRP1B, LRP3, LRRC28, LSAMP, LY6H, LYPD8, LZIC, LZTS1, MACROD2, MAGI2, MAN1A1, MAPK15, MAPK8IP3, MEAK7, MEGF6, MEP1A, MEX3C, MFSD1, MGAT5, MGST1, MIF4GD, MKKS, MLF2, MNMIP1, MOB1A, MORN1, MPPED1, MRPL39, MRPS34, MRPS7, MS4A10, MS4A15, MS4A18, MSH3, MTA1, MUC4, MYH15, MYL7, MYO10, MYO1B, MYOM2, MYRF, NCK2, NCOA1, NDC1, NDUFAF6, NDUFV3, NECAB2, NEGR1, NEO1, NETO1, NEUROG2, NFASC, NHLRC3, NLRC4, NMNAT1, NOL10, NOL4, NOTO, NPC1, NPC1L1, NQO2, NRCAM, NTM, NUBP2, NUDCD3, NUP85, NXPH1, ODC1, OLFML1, OSBPL3, OSGIN1, OSMR, OTUD3, OXSR1, P2RX1, P3H1, PACS2, PAFAH1B2, PALM2AKAP2, PALM3, PAXBP1, PCK2, PDE1C, PDE9A, PDIA6, PEX10, PHF21A, PHF24, PI4KB, PITPNB, PLA2G2E, PLA2G7, PLCB1, PLCH2, PLPPR5, POC1A, POLD2, POLI, POLR3A, POMGNT2, PPIA, PPP1R17, PPP2R2C, PRDM16, PREX1, PROSER1, PRPF19, PRSS48, PSMA8, PSMD10, PSME1, PSME2, PTGDR2, PTRHD1, PYCR3, R3HDM1, R3HDML, RAB3IL1, RABGAP1L, RAP1GAP, RASGEF1A, RBM33, RBMS3, RBP7, RBPJ, RER1, RET, RFX5, RGS13, RHPN1, RIBC2, RIOK3, RIPK1, RLN3, RNF128, RNF150, RNF31, ROCK2, RORA, RPL38, RPS12, RPS14, RRM2, RRP12, RRP8, RUNDC3B, RYR2, SAMD5, SASH1, SCAF11, SCAF4, SCAPER, SDHAF2, SGCZ, SH3BGR, SH3KBP1, SIKE1, SLC15A3, SLC18B1, SLC1A7, SLC22A13, SLC22A14, SLC22A15, SLC25A19, SLC25A27, SLC28A1, SLC2A9, SLC30A6, SLC35D4, SLC38A1, SLC38A11, SLC38A8, SLC5A9, SLC66A3, SLC7A10, SLX4IP, SMC1B, SMPD1, SND1, SNX16, SOD1, SORL1, SPAG16, SPSB3, SRPX2, SS18, ST6GAL1, ST6GAL2, STARD6, STK10, STK17A, STK40, STOML3, STT3A, STXBP5, STXBP6, SUMO2, SUN3, SUSD1, SWT1, SYNJ1, SYT17, SYT7, SYTL2, TAF10, TAF1B, TBC1D21, TBC1D8B, TCL1B, TCOF1, TDRD6, TEAD4, TECPR2, TENM2, TEX22, TFDP2, TFF3, TGDS, THRAP3, THSD7B, THTPA, TIGD5, TIMM10B, TKFC, TMEM106C, TMEM109, TMEM126A, TMEM126B, TMEM132A, TMEM132B, TMEM132D, TMEM138, TMEM178B, TMEM184B, TMEM216, TMEM258, TMUB2, TNPO3, TOP1MT, TP73, TPH2, TPP1, TPRG1L, TRIM3, TRPM3, TSG101, TSPAN6, TSPYL1, TTC13, TTC28, TTN, TTYH2, UBIAD1, UBTD2, UEVLD, UGGT1, UMODL1, UPF2, USP40, UST, UXS1, VPS37C, VWCE, WDR4, WDR7, WDR70, WFS1, WIPF3, WNK2, WNT5B, WRAP73, XYLB, YBX1, YIPF1, ZFAT, ZFHX2, ZFP41, ZFPM2, ZIM3, ZMIZ2, ZNF181, ZNF277, ZNF599, ZNF623, ZNF674, ZNF687, ZNF696, ZNF746, ZRANB3

Column: 12864_2020_6598_MOESM1_ESM.xlsx-Sheet1-Unnamed_3
Caption: yak might have undergone a major change. The genes that overlapped with these regions (**S1**)  Additional file 1. The genes that overlapped with regions under strong selective sweeps
Genes (198): ACTL9, AGAP1, AIM2, AK6, AKAP5, ANKRD24, ANKRD53, ARHGAP21, ARHGAP36, ARV1, ATN1, ATP6V1B1, ATXN7L1, BAG4, BFSP2, BOD1L1, C1R, C1S, C2CD5, CACNA1C, CARMIL1, CBLB, CBS, CCDC12, CCDC125, CD47, CDCA7, CDK10, CDK7, CDKL3, CDV3, CHKB, CHMP1A, CNOT11, COL10A1, CPNE7, CPPED1, CPSF6, CPT1B, CRHR2, CT55, CTNNA2, CXCL11, DACH1, DDAH1, DDHD2, DENND1A, DMD, DMXL1, DNAI4, DOK6, DPEP1, DUSP23, EBI3, ELOVL7, EMG1, ENOX2, EPB41L2, EPHB1, ERCC8, EXOC6B, FAM162A, FAM3B, FAT3, FEM1C, FGF12, FGFR1, FKBP14, FNDC7, FRMD3, GADD45G, GHR, GKN1, GMDS, GPC6, GPR78, GRIK4, GRK5, HACE1, HDAC10, HSPB8, IFI16, IL17RA, IL1RAPL2, IL23R, IMPA1, ITPK1, ITPKB, KLF12, LDAF1, LETM2, LHFPL3, LPCAT3, MAGI2, MAML2, MED13L, MELK, METTL13, MFSD6, MGAM2, MIER2, MIX23, MKRN3, MOSPD1, MPPED2, MTHFD1, MYOC, NBEA, NBEAL2, NDUFAF2, NEK6, NF1, NFE2L3, NGLY1, NID1, NLN, NPHP4, NPTXR, NR5A2, NRN1, NSD3, NT5DC1, NTF3, NXPH1, PDE4D, PDGFD, PGRMC1, PHB2, PKNOX1, PLEK2, PLEKHA8, PLPP2, PLPP5, PRKG1, PRRC2C, PTPN6, QRICH1, RAD17, RAG2, RALGPS2, RASA3, RBM19, RBM46, RNF149, RNF2, RNFT2, RPL13, SGTB, SH3BP4, SHCBP1, SHD, SHISA6, SHROOM3, SLC10A5, SLC4A5, SMIM2, SMLR1, SPATA2L, SPATA33, SPG7, ST18, ST8SIA1, STPG2, STXBP3, SYCE3, TAF9, TBC1D8, TDRD9, TENM4, TEX261, TICAM2, TMED7, TMEM229B, TMIGD2, TOPBP1, TOX, TRABD, TRAM1, TRMT1L, TTC13, TUBGCP6, UBE2B, UNC79, USP13, USP19, VAMP4, VAX2, VPS13B, VWF, WDFY4, WDR5B, XTBD1, YJU2, YTHDF3, ZBTB1, ZBTB25, ZFAND1, ZFHX3
